Gene lists read by software from the paper's tables and supplementary files (Rummagene). Names were converted to human gene symbols, whatever the organism studied; row order is not kept.

Genes (9): PFKM LDHB GAPDH CPT2 ACAD11 FAS ACADS CRAT G6PD
Column: mmc1.docx-0-Gens

Paper: PMC12477934
